Paper: PMC11171822
Gene lists read by software from the paper's tables and supplementary files (Rummagene). Names were converted to human gene symbols, whatever the organism studied; row order is not kept.

Column: ijms-25-05590.nxml-Table_1-Genes
Genes (11): CAT, GAPDH, GPX1, GPX2, HMOX1, IL10, IL6, MUC2, NQO1, SOD1, TJP1
